Paper: PMC12245532
Source: Rummagene, which extracts columns of genes from supplementary tables. Genes are given as human symbols even where the study used another organism, and not in the table's order.

Column: GGN2-6-2500003-s002.xlsx-Table_S2-Supplementary_Table_2_Annotation_of_all_significant_proteins_with_their_druggability_and_clinical_implication
Genes (226): AAMDC, ABO, ACY3, ADA2, ADAM15, ADAM9, ADGRB3, ADM, AFAP1, AGER, ALPI, ANGPTL1, ANGPTL3, APOBR, APOE, APOH, ARHGEF10, B2M, BPIFB1, BRSK2, BTN1A1, BTN2A1, BTN3A2, C1R, C1S, C2, C4BPB, CA11, CA12, CAPS, CCL19, CCL25, CCL4, CD1C, CD200R1, CD209, CD22, CD27, CD300LF, CD34, CD58, CD74, CDH1, CDH17, CDH5, CDH6, CDSN, CEACAM20, CEACAM21, CELA3A, CELSR2, CFHR4, CFHR5, CLEC14A, CLEC4M, CNTN2, COL15A1, COL28A1, CPVL, CPXM1, CRIM1, CRISP3, CRTAP, CSNK1D, CST1, CTSB, CTSS, CUZD1, CXADR, CXCL13, CXCL9, DIPK2B, DKK4, DXO, ECE1, EFEMP1, ENG, ENPP6, EPCAM, EPHA4, EPS8L2, ERBB3, ERP44, F2, F9, FABP2, FASLG, FCRLB, FES, FGF5, FGL1, FN1, FURIN, FUT1, GALNT2, GHR, GOLM2, GP2, GPNMB, GRK5, GRN, GSTT2B, GYS1, GZMA, HBEGF, HEPH, HJV, HLA-A, HLA-E, HPGDS, HRG, HS3ST3B1, HYAL1, ICAM2, ICAM3, ICAM4, IGF2R, IGFBP3, IL12RB2, IL19, IL1R2, IL2RA, IL3RA, IL6R, IL7R, INHBC, ISLR2, ITGAL, ITGAV, KIR2DL2, KIR2DL3, KLK1, KLRD1, L1CAM, LAIR1, LGALS4, LIFR, LILRB4, LMOD1, LPA, LPL, LRP1, LRPAP1, LRRC37A2, LTA, LTB, LY9, MAP4K5, MDGA1, MDK, MEP1B, MET, MLN, MMP1, MMP12, MMP8, MST1, MUC2, NAGK, NCR1, NPPB, NPTX1, NPTX2, NRP1, OBP2B, PAM, PAMR1, PCSK9, PDCD5, PDGFA, PDIA5, PECAM1, PHOSPHO1, PILRA, PILRB, PLA2G15, PLA2G7, PODXL, PON1, PPCDC, PROC, PROCR, PTGR1, PTPRM, REG4, RNASET2, ROBO4, RSPO3, SCG3, SELE, SELPLG, SEMA3F, SERPING1, SERPINI2, SHMT1, SIRT5, SLAMF7, SNAP25, SPON1, SSH3, STAB2, SUSD5, TCN1, TCN2, TF, TFPI, TGFBI, TGM2, THBS2, THBS4, TNF, TNFRSF10A, TNFRSF11A, TNFRSF13C, TNFRSF4, TNFRSF9, TNFSF12, TNN, TNXB, TP53BP1, TRIM40, TTR, VAT1, VCAM1, VWF, WASF1

Column: GGN2-6-2500003-s002.xlsx-Table_S3-Supplementary_Table_3_Annotation_of_biological_functions_of_protein_targets; GGN2-6-2500003-s002.xlsx-Table_S5-Unnamed_2
Genes (213): AAMDC, ABO, ACY3, ADA2, ADAM15, ADAM9, ADGRB3, ADM, AFAP1, AGER, ALPI, ANGPTL1, ANGPTL3, APOBR, APOE, APOH, ARHGEF10, B2M, BPIFB1, BRSK2, BTN1A1, BTN2A1, BTN3A2, C1R, C1S, C2, CA11, CA12, CAPS, CCL19, CCL25, CCL4, CD1C, CD200R1, CD209, CD22, CD300LF, CD34, CD58, CD74, CDH1, CDH17, CDH5, CDH6, CDSN, CEACAM20, CEACAM21, CELA3A, CELSR2, CFHR4, CFHR5, CLEC14A, CLEC4M, CNTN2, COL15A1, COL28A1, CPVL, CPXM1, CRIM1, CRISP3, CRTAP, CSNK1D, CST1, CTSB, CTSS, CUZD1, CXADR, CXCL9, DIPK2B, DKK4, DXO, ECE1, EFEMP1, ENG, ENPP6, EPCAM, EPHA4, ERP44, F2, F9, FABP2, FASLG, FCRLB, FES, FGF5, FGL1, FN1, FURIN, FUT1, GALNT2, GHR, GOLM2, GP2, GPNMB, GRK5, GRN, GSTT2B, GYS1, GZMA, HBEGF, HEPH, HJV, HLA-A, HLA-E, HPGDS, HRG, HS3ST3B1, HYAL1, ICAM2, ICAM3, ICAM4, IGF2R, IGFBP3, IL12RB2, IL19, IL1R2, IL2RA, IL3RA, IL6R, IL7R, INHBC, ISLR2, ITGAL, ITGAV, KIR2DL2, KIR2DL3, KLK1, KLRD1, L1CAM, LGALS4, LIFR, LILRB4, LMOD1, LPA, LPL, LRP1, LRPAP1, LRRC37A2, LTA, LTB, LY9, MAP4K5, MDGA1, MDK, MEP1B, MET, MLN, MMP1, MMP12, MMP8, MST1, MUC2, NAGK, NCR1, NPTX1, NPTX2, NRP1, OBP2B, PAM, PAMR1, PCSK9, PDCD5, PDGFA, PDIA5, PECAM1, PILRA, PILRB, PLA2G15, PLA2G7, PODXL, PON1, PPCDC, PROC, PROCR, PTGR1, PTPRM, RNASET2, ROBO4, RSPO3, SCG3, SELE, SELPLG, SEMA3F, SERPING1, SERPINI2, SHMT1, SLAMF7, SNAP25, SPON1, SSH3, STAB2, TCN1, TCN2, TF, TFPI, TGFBI, TGM2, THBS2, THBS4, TNF, TNFRSF11A, TNFRSF13C, TNFRSF4, TNFRSF9, TNFSF12, TNN, TNXB, TP53BP1, TRIM40, VAT1, VCAM1, VWF, WASF1

Column: GGN2-6-2500003-s002.xlsx-Table_S4-Supplementary_Table_4_Annotation_of_biological_functions_of_protein_biomarkers; GGN2-6-2500003-s002.xlsx-Table_S6-Unnamed_2
Genes (15): C4BPB, CD27, CXCL13, EPS8L2, ERBB3, LAIR1, LGALS4, MMP12, NPPB, PHOSPHO1, REG4, SIRT5, SUSD5, TNFRSF10A, TTR

Column: GGN2-6-2500003-s002.xlsx-Table_S7-Unnamed_4
Genes (204): AAMDC, ABO, ACY3, ADA2, ADAM15, ADAM9, ADGRB3, ADM, AFAP1, AGER, ALPI, ANGPTL1, ANGPTL3, APOBR, APOE, ARHGEF10, B2M, BPIFB1, BRSK2, BTN1A1, BTN2A1, BTN3A2, C1R, C1S, C2, CA11, CAPS, CCL19, CCL25, CCL4, CD1C, CD209, CD22, CD300LF, CD34, CD58, CD74, CDH1, CDH17, CDH5, CDH6, CDSN, CEACAM20, CEACAM21, CELA3A, CELSR2, CFHR4, CFHR5, CLEC14A, CLEC4M, CNTN2, COL28A1, CPVL, CPXM1, CRIM1, CRISP3, CRTAP, CSNK1D, CST1, CTSB, CTSS, CUZD1, CXADR, CXCL9, DIPK2B, DKK4, DXO, ECE1, EFEMP1, ENG, ENPP6, EPCAM, EPHA4, ERP44, F2, F9, FABP2, FASLG, FCRLB, FES, FGF5, FN1, FURIN, FUT1, GALNT2, GHR, GOLM2, GP2, GPNMB, GRK5, GRN, GSTT2B, GYS1, GZMA, HBEGF, HEPH, HLA-A, HLA-E, HPGDS, HRG, HS3ST3B1, HYAL1, ICAM2, ICAM3, ICAM4, IGF2R, IGFBP3, IL12RB2, IL19, IL1R2, IL2RA, IL3RA, IL6R, IL7R, INHBC, ISLR2, ITGAL, ITGAV, KIR2DL2, KIR2DL3, KLK1, KLRD1, L1CAM, LGALS4, LIFR, LILRB4, LMOD1, LPL, LRP1, LRPAP1, LRRC37A2, LTA, LTB, LY9, MAP4K5, MDGA1, MDK, MEP1B, MET, MLN, MMP1, MMP12, MMP8, MST1, MUC2, NAGK, NCR1, NPTX1, NPTX2, NRP1, OBP2B, PAM, PAMR1, PCSK9, PDCD5, PDIA5, PECAM1, PILRA, PILRB, PLA2G15, PLA2G7, PODXL, PON1, PPCDC, PROC, PROCR, PTGR1, PTPRM, RNASET2, ROBO4, RSPO3, SCG3, SELE, SELPLG, SEMA3F, SERPING1, SERPINI2, SHMT1, SLAMF7, SNAP25, SPON1, SSH3, STAB2, TCN1, TCN2, TF, TFPI, TGFBI, TGM2, THBS2, TNF, TNFRSF11A, TNFRSF13C, TNFRSF4, TNFRSF9, TNFSF12, TNN, TNXB, TP53BP1, TRIM40, VAT1, VCAM1, VWF, WASF1

Column: GGN2-6-2500003-s002.xlsx-Table_S10-Unnamed_1
Genes (212): AAMDC, ABO, ACY3, ADA2, ADAM15, ADAM9, ADGRB3, ADM, AFAP1, AGER, ALPI, ANGPTL1, ANGPTL3, APOBR, APOE, APOH, ARHGEF10, B2M, BPIFB1, BRSK2, BTN1A1, BTN2A1, BTN3A2, C1R, C1S, C2, CA11, CA12, CAPS, CCL19, CCL25, CCL4, CD1C, CD200R1, CD209, CD22, CD300LF, CD34, CD58, CD74, CDH1, CDH17, CDH5, CDH6, CDSN, CEACAM20, CEACAM21, CELA3A, CELSR2, CFHR4, CFHR5, CLEC14A, CLEC4M, CNTN2, COL15A1, COL28A1, CPVL, CPXM1, CRIM1, CRISP3, CRTAP, CSNK1D, CST1, CTSB, CTSS, CUZD1, CXADR, CXCL9, DIPK2B, DKK4, DXO, ECE1, EFEMP1, ENG, ENPP6, EPCAM, EPHA4, ERP44, F2, F9, FABP2, FASLG, FCRLB, FES, FGF5, FGL1, FN1, FURIN, FUT1, GALNT2, GHR, GOLM2, GP2, GPNMB, GRK5, GRN, GSTT2B, GYS1, GZMA, HBEGF, HEPH, HJV, HLA-A, HLA-E, HPGDS, HRG, HS3ST3B1, HYAL1, ICAM2, ICAM3, ICAM4, IGF2R, IGFBP3, IL12RB2, IL19, IL1R2, IL2RA, IL3RA, IL6R, IL7R, INHBC, ISLR2, ITGAL, ITGAV, KIR2DL2, KIR2DL3, KLK1, KLRD1, L1CAM, LGALS4, LIFR, LILRB4, LMOD1, LPA, LPL, LRP1, LRPAP1, LRRC37A2, LTA, LTB, LY9, MAP4K5, MDGA1, MDK, MEP1B, MET, MLN, MMP1, MMP12, MMP8, MST1, MUC2, NAGK, NCR1, NPTX1, NPTX2, NRP1, OBP2B, PAM, PAMR1, PCSK9, PDCD5, PDGFA, PDIA5, PECAM1, PILRA, PILRB, PLA2G15, PLA2G7, PODXL, PON1, PPCDC, PROC, PROCR, PTGR1, PTPRM, RNASET2, ROBO4, RSPO3, SCG3, SELE, SELPLG, SEMA3F, SERPING1, SERPINI2, SHMT1, SLAMF7, SNAP25, SPON1, SSH3, STAB2, TCN1, TCN2, TF, TFPI, TGFBI, TGM2, THBS2, THBS4, TNF, TNFRSF11A, TNFRSF13C, TNFRSF4, TNFRSF9, TNFSF12, TNN, TP53BP1, TRIM40, VAT1, VCAM1, VWF, WASF1

Column: GGN2-6-2500003-s002.xlsx-Table_S11-Unnamed_1
Genes (103): AAMDC, ABO, ADAM15, ADGRB3, AFAP1, ALPI, ANGPTL1, APOBR, APOE, APOH, BPIFB1, BTN1A1, BTN2A1, BTN3A2, C1R, C1S, C2, C4BPB, CD200R1, CD209, CD27, CD300LF, CDH1, CDH5, CDSN, CEACAM21, CFHR4, CFHR5, CLEC4M, CNTN2, CPVL, CRISP3, CST1, CTSS, CUZD1, DIPK2B, DXO, ENG, EPHA4, EPS8L2, FCRLB, FGF5, FGL1, GALNT2, GP2, GRN, GSTT2B, HEPH, HLA-A, HLA-E, HPGDS, HRG, HYAL1, ICAM2, IGFBP3, IL1R2, IL2RA, IL3RA, IL6R, ISLR2, KIR2DL2, KIR2DL3, L1CAM, LAIR1, LGALS4, LPA, LRPAP1, LRRC37A2, LTA, MEP1B, MMP12, MMP8, MST1, MUC2, NPPB, OBP2B, PCSK9, PDCD5, PECAM1, PHOSPHO1, PILRA, PILRB, PLA2G15, PODXL, PON1, PPCDC, PROC, PROCR, PTGR1, PTPRM, REG4, ROBO4, SELE, SERPINI2, SHMT1, SLAMF7, SNAP25, TGFBI, TNFRSF10A, TNFRSF13C, TNN, TNXB, VCAM1

Column: GGN2-6-2500003-s002.xlsx-Table_S12-Unnamed_1
Genes (62): ADA2, ADAM15, ADAM9, AGER, APOBR, APOE, B2M, BTN2A1, BTN3A2, C2, CA11, CCL19, CCL25, CCL4, CD1C, CD74, CDH1, CDSN, CELSR2, CPVL, CRTAP, CTSB, CTSS, CXCL9, DXO, FASLG, FGF5, GP2, GRN, GYS1, GZMA, HBEGF, HLA-A, HLA-E, ICAM3, IL12RB2, IL7R, KIR2DL2, KIR2DL3, KLK1, KLRD1, LILRB4, LPA, LY9, MST1, NCR1, NPTX1, NRP1, PAM, PAMR1, PCSK9, PDIA5, PLA2G7, PPCDC, RNASET2, SERPING1, SNAP25, TCN1, TF, TGM2, TNF, TP53BP1

Column: GGN2-6-2500003-s002.xlsx-Table_S13-Unnamed_1
Genes (146): AAMDC, ABO, ACY3, ADA2, ADAM15, AFAP1, AGER, ALPI, ANGPTL1, ANGPTL3, APOBR, APOE, APOH, ARHGEF10, B2M, BPIFB1, BRSK2, BTN1A1, BTN2A1, C1R, C2, CA11, CAPS, CCL19, CCL25, CD1C, CD209, CD34, CD58, CD74, CDH1, CDH17, CDH5, CDSN, CEACAM20, CELA3A, CELSR2, CLEC14A, CLEC4M, COL28A1, CRISP3, CRTAP, CSNK1D, CST1, CTSB, CTSS, CUZD1, CXADR, CXCL9, DIPK2B, ECE1, EFEMP1, ENG, ENPP6, EPCAM, EPHA4, F9, FASLG, FCRLB, FES, FGF5, FGL1, FN1, FURIN, FUT1, GHR, GOLM2, GP2, GRK5, GRN, GSTT2B, GYS1, GZMA, HBEGF, HEPH, HJV, HLA-E, HPGDS, HRG, HS3ST3B1, ICAM4, IGFBP3, IL12RB2, IL19, IL1R2, IL3RA, IL7R, ISLR2, KIR2DL2, KIR2DL3, KLK1, KLRD1, L1CAM, LGALS4, LIFR, LILRB4, LMOD1, LPA, LPL, LRRC37A2, LTB, LY9, MDGA1, MDK, MEP1B, MET, MLN, MUC2, NCR1, NPTX1, NRP1, OBP2B, PAM, PCSK9, PDCD5, PDGFA, PDIA5, PECAM1, PLA2G15, PLA2G7, PODXL, PON1, PPCDC, PROCR, PTPRM, ROBO4, SCG3, SELE, SELPLG, SEMA3F, SERPING1, SLAMF7, SNAP25, STAB2, TCN1, TCN2, TF, TGM2, THBS4, TNF, TNFRSF4, TNFRSF9, TP53BP1, TRIM40, VCAM1, VWF

Column: GGN2-6-2500003-s002.xlsx-Table_S14-Unnamed_1
Genes (177): AAMDC, ABO, ACY3, ADA2, ADAM15, ADAM9, ADGRB3, AFAP1, AGER, ALPI, ANGPTL1, ANGPTL3, APOBR, APOE, APOH, ARHGEF10, B2M, BPIFB1, BRSK2, BTN1A1, BTN2A1, BTN3A2, C1R, C2, CA11, CAPS, CCL19, CCL25, CCL4, CD1C, CD209, CD34, CD58, CD74, CDH1, CDH17, CDH5, CDSN, CEACAM20, CELA3A, CELSR2, CFHR5, CLEC14A, CLEC4M, CNTN2, COL28A1, CPVL, CRISP3, CRTAP, CSNK1D, CST1, CTSB, CTSS, CUZD1, CXADR, CXCL9, DIPK2B, DKK4, DXO, ECE1, EFEMP1, ENG, ENPP6, EPCAM, EPHA4, F2, F9, FASLG, FCRLB, FES, FGF5, FGL1, FN1, FURIN, FUT1, GHR, GOLM2, GP2, GRK5, GRN, GSTT2B, GYS1, GZMA, HBEGF, HEPH, HJV, HLA-A, HLA-E, HPGDS, HRG, HS3ST3B1, HYAL1, ICAM2, ICAM3, ICAM4, IGFBP3, IL12RB2, IL19, IL1R2, IL3RA, IL6R, IL7R, INHBC, ISLR2, KIR2DL2, KIR2DL3, KLK1, KLRD1, L1CAM, LGALS4, LIFR, LILRB4, LMOD1, LPA, LPL, LRP1, LRPAP1, LRRC37A2, LTB, LY9, MDGA1, MDK, MEP1B, MET, MLN, MMP12, MST1, MUC2, NCR1, NPTX1, NRP1, OBP2B, PAM, PAMR1, PCSK9, PDCD5, PDGFA, PDIA5, PECAM1, PILRA, PILRB, PLA2G15, PLA2G7, PODXL, PON1, PPCDC, PROC, PROCR, PTPRM, RNASET2, ROBO4, SCG3, SELE, SELPLG, SEMA3F, SERPING1, SERPINI2, SLAMF7, SNAP25, SSH3, STAB2, TCN1, TCN2, TF, TGM2, THBS4, TNF, TNFRSF11A, TNFRSF13C, TNFRSF4, TNFRSF9, TNN, TNXB, TP53BP1, TRIM40, VCAM1, VWF

Column: GGN2-6-2500003-s002.xlsx-Table_S15-Unnamed_5
Genes (36): ABO, ADAM15, AFAP1, APOBR, APOE, APOH, BTN2A1, C1R, C1S, CELSR2, CRIM1, DXO, FES, FGF5, FN1, FURIN, GALNT2, GRK5, IGFBP3, IL6R, INHBC, ITGAL, LMOD1, LPA, MAP4K5, MMP12, NAGK, PCSK9, PDIA5, PROCR, RSPO3, SEMA3F, SLAMF7, SPON1, TGFBI, TNFSF12

Column: GGN2-6-2500003-s002.xlsx-Table_S16-Supplementary_Table_16_Cardiac_cell_type_specificity_of_expression_of_potential_therapeutic_targets
Genes (244): AAMDC, ABHD14B, ABO, ACY3, ADA2, ADAM15, ADAM23, ADAM9, ADGRB3, ADM, AFAP1, AGER, ALPI, AMY1A, AMY1B, AMY1C, ANGPTL1, ANGPTL3, APOBR, APOE, APOH, ARHGEF10, B2M, BPIFB1, BRSK2, BTN1A1, BTN2A1, BTN3A2, C1QL2, C1R, C1S, C2, C4BPB, CA11, CA12, CAPS, CCL19, CCL25, CCL4, CD1C, CD200R1, CD209, CD22, CD27, CD300LF, CD34, CD58, CD74, CDH1, CDH17, CDH5, CDH6, CDSN, CEACAM20, CEACAM21, CELA3A, CELSR2, CFHR4, CFHR5, CLEC14A, CLEC4A, CLEC4M, CNTN2, COL15A1, COL28A1, CPVL, CPXM1, CRIM1, CRISP2, CRISP3, CRTAP, CSNK1D, CST1, CTSB, CTSS, CUZD1, CXADR, CXCL13, CXCL9, DEFB4A, DEFB4B, DIPK2B, DKK4, DPP10, DXO, ECE1, EFEMP1, ENG, ENPP6, EPCAM, EPHA4, EPS8L2, ERBB3, ERP44, F2, F9, FABP2, FASLG, FCRLB, FES, FGF5, FGL1, FN1, FURIN, FUT1, GALNT2, GHR, GP2, GPNMB, GRK5, GRN, GSTT2B, GYS1, GZMA, HBEGF, HEPH, HJV, HLA-A, HLA-E, HPGDS, HRG, HS3ST3B1, HYAL1, ICAM2, ICAM3, ICAM4, IGF2R, IGFBP3, IL12RB2, IL18R1, IL19, IL1R2, IL2RA, IL3RA, IL6R, IL7R, INHBC, ISLR2, ITGAL, ITGAV, KIR2DL3, KLK1, KLRD1, L1CAM, LAIR1, LGALS4, LGALS7, LGALS7B, LIFR, LILRB4, LMOD1, LPA, LPL, LRP1, LRPAP1, LRRC37A2, LTA, LTB, LY9, MAP4K5, MDGA1, MDK, MEP1B, MET, MICA, MICB, MLN, MMP1, MMP12, MMP8, MST1, MUC2, NAGK, NCR1, NPPB, NPTX1, NPTX2, NRP1, OBP2B, PAM, PAMR1, PCSK9, PDCD5, PDGFA, PDIA5, PECAM1, PHOSPHO1, PILRA, PILRB, PLA2G15, PLA2G7, PODXL, PON1, PPCDC, PROC, PROCR, PRSS53, PRUNE2, PTGR1, PTPRM, REG4, RNASET2, ROBO4, RSPO3, SCG3, SELE, SELPLG, SEMA3F, SERPING1, SERPINI2, SGSH, SHMT1, SIRT5, SLAMF7, SNAP25, SPON1, SSH3, STAB2, SUSD5, TCN1, TCN2, TF, TFPI, TGFBI, TGM2, THBS2, THBS4, TNF, TNFRSF10A, TNFRSF11A, TNFRSF13C, TNFRSF4, TNFRSF9, TNFSF12, TNN, TNXB, TP53BP1, TRIM40, TTR, VAT1, VCAM1, VNN2, VWF, WASF1

Column: GGN2-6-2500003-s002.xlsx-Table_S17-Supplementary_Table_17_Differential_expression_of_potential_therapeutic_targets_in_failing_hearts_with_DCM_and_HCM
Genes (160): AAMDC, ABO, ADA2, ADAM15, ADAM9, ADGRB3, ADM, AFAP1, ANGPTL1, APOBR, APOE, ARHGEF10, B2M, BRSK2, BTN2A1, BTN3A2, C1R, C1S, C2, C4BPB, CAPS, CCL4, CD1C, CD200R1, CD209, CD22, CD27, CD300LF, CD34, CD58, CD74, CDH1, CDH17, CDH5, CDH6, CDSN, CEACAM21, CLEC14A, CNTN2, COL15A1, COL28A1, CPVL, CRIM1, CRTAP, CSNK1D, CTSB, CTSS, CXADR, DIPK2B, DXO, ECE1, EFEMP1, ENG, EPCAM, EPHA4, EPS8L2, ERBB3, ERP44, FES, FN1, FURIN, FUT1, GALNT2, GHR, GPNMB, GRK5, GRN, GSTT2B, GYS1, GZMA, HBEGF, HEPH, HJV, HLA-A, HLA-E, HPGDS, HS3ST3B1, HYAL1, ICAM2, IGF2R, IGFBP3, IL12RB2, IL1R2, IL2RA, IL3RA, IL6R, IL7R, ISLR2, ITGAL, ITGAV, KLRD1, L1CAM, LAIR1, LGALS4, LIFR, LILRB4, LMOD1, LPL, LRP1, LRPAP1, LRRC37A2, LY9, MAP4K5, MDGA1, MEP1B, MET, MICB, NAGK, NCR1, NPPB, NPTX2, NRP1, PAM, PAMR1, PDCD5, PDGFA, PDIA5, PECAM1, PILRA, PILRB, PLA2G15, PLA2G7, PODXL, PON1, PPCDC, PROCR, PTGR1, PTPRM, RNASET2, ROBO4, RSPO3, SELE, SELPLG, SEMA3F, SERPING1, SERPINI2, SHMT1, SIRT5, SLAMF7, SPON1, SSH3, STAB2, SUSD5, TCN2, TF, TFPI, TGFBI, TGM2, THBS2, THBS4, TNFRSF10A, TNFRSF11A, TNFRSF4, TNFSF12, TNXB, TP53BP1, VAT1, VCAM1, VWF, WASF1
